Paper: PMC11306185
Gene lists read by software from the paper's tables and supplementary files (Rummagene). Names were converted to human gene symbols, whatever the organism studied; row order is not kept.

Column: Table_1.XLSX-Sheet1-All_BVDRGs
Genes (520): APLN, GJA4, SOX17, TGFBR1, COL27A1, ITGA5, CEACAM1, GJC1, CCL2, SOX18, FOLR1, CXCL8, HSPG2, PRKD2, PTGS2, TAB1, ESM1, LAMA1, PRRX1, ANGPT4, PRKX, TEAD2, SEMA3C, ZMIZ1, E2F7, EPGN, PANK2, ROBO1, NOTCH1, CUL7, SLIT2, GDF2, FZD5, PARVA, SIRT1, FOXH1, CITED1, EMC10, KCNJ8, SCN11A, ANPEP, EPHB2, ACVR2B, FOXN1, KRIT1, NKX2-5, HMOX1, HPGD, FOSL1, ZNF304, PDCD10, PRICKLE1, SHC1, GJA1, SLC2A10, SEMA5A, FGF2, NOTCH3, CHD7, COL8A2, TMEM215, WNT7A, SYK, DAG1, NOS3, FAP, LRP1, ANGPTL6, LOX, ACTA2, EPHA2, ADM, TFAP2B, FOXO1, VPS4B, PDGFA, NRARP, RAPGEF3, COL1A1, TIPARP, LDLR, ATP7A, CX3CL1, RORA, HS6ST1, CNTRL, SOCS3, ACVRL1, CDH2, ABCC9, PDCL3, PIK3R3, AP2B1, SEMA4A, FGF1, EDN2, ETV2, GLMN, PRKCA, TNFAIP2, CITED2, COL15A1, PROK1, MYH9, APOB, AMOTL2, SPHK2, GATA2, ROBO2, FMNL3, VEGFC, SMO, OSR1, CALCRL, VEGFD, TBX6, ITGB8, NOTCH2, VEGFB, FN1, NAGLU, TREX1, CD160, FZD8, AAMP, S100A7, FLT4, STK4, PIK3R6, FOXC2, ATP5IF1, SEMA3E, CXCR3, SLC12A6, ACTG1, WARS2, VAV2, ARHGAP22, SETD2, SOX4, CFC1B, ITGB3, DAB2IP, FZD4, SIX1, FKBP10, LOXL1, THSD7A, SERPINE1, NTRK2, COL4A1, CDC42, EPHB3, CLEC14A, HEY2, HOXB3, DLX3, CASP8, PRCP, MYO1E, EREG, VEZF1, SNX17, FGF6, MINAR1, SERPINF2, AHR, APOLD1, PTK2B, COL1A2, MIA3, CTNNB1, JAG1, C1GALT1, ITGA2B, GAB1, DDIT3, SEC24B, MAPK1, BMPR1A, COL3A1, CDH13, HOXB13, KLF5, COL8A1, ZFPM2, ID1, VAV3, ZFP36L1, EYA1, NUCLEOLIN, SGCD, HTATIP2, ADAM8, ENPEP, APOE, TBX20, ATP5F1B, NOTCH4, MEF2C, CAV1, PTPRJ, WIF1, PDGFB, PAX6, PAXIP1, TNFSF12, HEY1, RHOB, CCN1, ITGB1, SLC31A1, MMP19, HOXA1, SMAD7, CIB1, SMAD6, NF1, PROX1, FGF8, ZBTB14, LARGE1, LEF1, AMOT, FBXW8, ADAM15, CALD1, ARID2, HDAC7, PIK3CG, SFRP2, PXDN, TNFRSF12A, GLUL, MCAM, PROK2, MED1, ADAMTS6, ECSCR, ROBO4, LYL1, RHOJ, ACE, MDM2, COL18A1, ACKR3, SHB, EGF, CD34, JAM3, PGF, GATA6, AKT1, ELK3, NPRL3, ANTXR1, PDE2A, MESP1, EPHB1, BMPR2, TEK, TGFA, CDX4, ITGB1BP1, EGFL7, HEG1, HAND2, THY1, ZC3H12A, RASA1, RNF213, APLNR, WNT2, MEGF8, NOX1, MYO18B, WARS1, PTK2, EPHB4, E2F8, TBX1, RBM15, NR2E1, MMP14, EDNRA, IHH, RAPGEF2, FGF10, GGNBP2, PIK3CA, AQP1, PRDM1, ANKRD17, VASH1, DLL1, YJEFN3, NFATC4, TBX2, CXCL17, CLIC4, EFNA1, BCAS3, DCTN5, LRP5, ANGPT1, HECTD1, NUS1, NINJ1, THBS1, MMP2, SRPX2, GJA5, FBXW7, B4GALT1, ALDH1A2, CCN3, ARHGAP24, TMEM100, PECAM1, NRCAM, MYLK, CYP1B1, EGR3, GPR15, DYNC2H1, CCBE1, HES1, FGF18, HRG, ADTRP, KDR, CD47, NPR3, POFUT1, JMJD6, TCF7L2, SPHK1, MFGE8, NKX3-1, TYMP, VEGFA, NR2F2, COL4A2, ADGRA2, FGFR1, SOS1, PKD1, PLCD3, BAK1, NDNF, ACVR1, TGFB2, OR10J5, CEMIP2, FGFR2, NDST1, PKD2, SCG2, SLC1A1, CSPG4, MYDGF, SGPL1, AGGF1, SUFU, ADGRF5, MYOCD, PSEN1, BSG, EPHA1, PDGFRA, ANXA2, ANGPTL4, BAX, TIE1, ECM1, GREM1, PDGFRB, NAXE, NRP1, ADGRG1, SH2D2A, STRA6, GPC3, FLVCR1, ADAMTS9, ERAP1, GLI3, MAP3K3, SHH, FOXC1, EFNB2, APOD, ADRA2B, EGR2, COL5A1, TGFB1, CCDC134, BMPER, MEOX2, PTPRB, GBX2, FLT1, CRKL, NGFR, RAMP2, GPR4, PLPP3, PDE3B, NR4A1, TGFBI, APELA, PKNOX1, TAL1, BMP4, MINAR2, EDN1, QKI, TGFBR2, TBX3, LUZP1, EGR1, LEPR, EFEMP2, EIF2AK3, PLXDC1, LIPA, TGFBR3, LRP2, HOXA3, ADM2, NRP2, HAS2, TBX5, WT1, HPSE, CCM2, MAPK14, MEIS1, ITGAV, NSDHL, CDX2, PLXND1, SPRED1, COMP, EPAS1, CRIPTO, AMOTL1, OTULIN, PLG, ADIPOR2, TBX4, GNA13, HOXA7, ANGPTL3, SPINT1, RECK, GPX1, RAMP1, OVOL2, RSPO3, HIF1A, ENG, PDCD6, AMHR2, PIK3CB, PPP3R1, TSPAN12, YAP1, NAA15, NPPC, SRPK2, MAP2K1, FLNA, HAND1, SRF, NOG, FOXF1, WNT7B, WNT11, NPR2, PROP1, LEP, MIB1, GAA, ANG, AIMP1, S1PR1, FGF9, JUNB, CCN2, RASIP1, HOXA13, STAB2, UNC5B, PTK7, VSTM4, SAT1, FOXS1, NOX5, IL18, CFC1, PRKD1, ANGPT2, VASH2, MMRN2, DLL4, WASF2, UBP1, LOXL2, MMP21, HIF3A, TCF21, TMED2, CDH5, GPLD1, TNNI3, NDP, CRIPTO3, RBPJ, XBP1
